Paper: PMC8194161
Source: Rummagene, which extracts columns of genes from supplementary tables. Genes are given as human symbols even where the study used another organism, and not in the table's order.

Column: 12969_2021_577_MOESM1_ESM.docx-0-Chemokine_pg_mlb
Caption: not shown, in the total cohort, but only four participants had an ESR > **1**  Additional file 1: Table S1. Presents levels of inflammatory proteins in paired samples before, compared with at four weeks of SCD treatment in the whole group of fifteen patients with JIA
Genes (9): IL12B, CCL2, HGF, CST5, ADA, CD40, CX3CL1, KITLG, IL10RB

Column: 12969_2021_Article_577.nxml--Chemokine_pg_ml
Caption: 92 inflammatory proteins in the whole group of 15 patients, a significant decrease in 1**3**  Levels of inflammatory proteins in paired samples before, compared with at four weeks of specific carbohydrate diet treatment in the seven patients with arthritis at inclusionTNF-alphaTRAILMCP-1CX3CL1ADAIL10RAIL10RBSCFuPA
Genes (8): TNFSF10, KITLG, IL10RA, ADA, TNF, IL10RB, CX3CL1, CCL2
